Paper: PMC11320356
Source: Rummagene, which extracts columns of genes from supplementary tables. Genes are given as human symbols even where the study used another organism, and not in the table's order.

Column: ACEL-23-e14200-s001.xlsx-Table_S1_Marmoset_ageTSS-Gene_name
Genes (112): ACER1 ADAT1 AGA AGTR2 ARL4D ARMCX6 ATP10B BDH2 C19orf85 C5orf22 CA14 CAD CAMK2A CCN6 CD200R1 CHST4 CIMAP1A CNKSR1 CPNE6 CST9 CYTH4 DEFB119 EAPP EIF3D ELMO3 EVA1B F2RL3 FGD2 FIMP1 GAL3ST4 GJA8 GJB3 GJB4 GJB6 GMNN GRB7 HHATL HLA-DMA HMX2 HRH2 IL21R KCNJ4 KDF1 KIRREL3 KLK7 KRT36 KRT40 KRTAP17-1 LBP LCN8 LRRC4B LRRIQ4 MAP1LC3C MASP1 MCEMP1 MSGN1 MTF1 MTMR11 MYH3 NCF2 NCR2 NFE2L1 NINJ2 NLGN1 NLRP5 NTF4 OR13J1 OR7C2 OSBPL5 OTOF PARP9 PDGFRB PGLYRP4 PHYHIP PKD2L1 PKDREJ PLA2G2E PLAC9 PPDPFL PRAG1 PRSS8 PSPN PTPRT RIMBP2 RIN1 RNF112 RSAD2 RUNX3 SCGB2A1 SCN1A SCN3A SLC17A9 SLC35A4 SLURP1 SMIM44 SMLR1 SV2C SYNE1 SYT3 TAPBPL TESPA1 TM2D1 TNFSF14 TNP1 TPO TRH UIMC1 UMOD ZC3H3 ZFYVE28 ZNF205 ZNF831

Column: ACEL-23-e14200-s001.xlsx-Table_S2_Human_ageTSS-ENSID
Genes (27): AIM2 APOC1 C19orf25 CCDC117 COL9A3 CYB5R3 ENTPD6 GTPBP2 HYAL2 LIMS2 LOC128092249 MCM5 MGAT4C PGGHG PIDD1 PTPN21 RUVBL2 SAXO3 SLC16A8 SLC8A2 SLC8B1 SMOX SNAI3 STRA6 TSPAN15 TUBB YPEL3

Column: ACEL-23-e14200-s001.xlsx-Table_S2_Human_ageTSS-Gene_name
Genes (25): AIM2 APOC1 C19orf25 CCDC117 COL9A3 CYB5R3 ENTPD6 GTPBP2 HYAL2 LIMS2 MCM5 MGAT4C PGGHG PIDD1 PTPN21 RUVBL2 SLC16A8 SLC8A2 SLC8B1 SMOX SNAI3 STRA6 TSPAN15 TUBB YPEL3

Column: ACEL-23-e14200-s001.xlsx-Table_S3_CJA_unmethylated_TSS-Unnamed_2
Genes (126): ACOT11 ACOX1 ACY1 ADAMTS13 ADCK2 ANKRD23 ARFGAP1 ASCC1 ASCL5 ASIC4 ATP13A2 C19orf47 CALCOCO1 CAPZB CASP8 CAV3 CCDC40 CEP126 CERS1 CFAP97 CNFN CNN1 COL7A1 CORO7 CPT1C CRTC1 CSNK1A1 DALRD3 DBNDD1 DCAF15 DIABLO DMPK DOT1L DUS2 E2F4 EHMT2 ENTPD8 EPB42 ERF ETFB FAM120A FMN1 GJC2 GLYCTK GTF2H1 HAUS7 HIPK2 HNRNPK IDE IFT172 INO80C ITFG2 ITGAX KIAA2012 KRT82 LARP7 LAS1L LASP1NB LMTK1 LPAR5 LPIN3 LRP1 LRTOMT MBD6 MCM2 MEIKIN MOB2 MX2 MYO1E NBEAL2 NIFK NOP53 NPAT NPLOC4 NR5A1 NTAQ1 OGFOD2 OPTN PCK2 PCNT PI16 PIGG PLA2G5 PLCD3 PLPP7 POMT2 PRUNE1 PSMB11 PTH1R PTP4A1 PTPN3 RAB30 RBM33 RDH5 RFXANK RNF10 RPTOR RUBCN SCARA5 SHMT2 SHROOM2 SLC25A25 SLC49A3 SLC67A1 SNX29 SPTBN5 STAT6 TBC1D2B TECR TEX35 THRA TIE1 TJAP1 TLCD3B TRPM1 TSHZ1 TXNRD2 UBE2O VAMP8 VIL1 VPS35L WARS1 ZC3H4 ZNF268 ZNF653 ZNF75A

Column: ACEL-23-e14200-s001.xlsx-Table_S3_CJA_unmethylated_TSS-Human; ACEL-23-e14200-s001.xlsx-Table_S3_CJA_unmethylated_TSS-Unnamed_6
Genes (132): ACOT11 ACOX1 ACY1 ADAMTS13 ADCK2 ANKRD23 ARFGAP1 ARPIN ASCC1 ASCL5 ASIC4 ATP13A2 C19orf47 CALCOCO1 CAPZB CASP8 CAV3 CCDC40 CEP126 CERS1 CFAP97 CHN2 CNFN CNN1 COL7A1 CORO7 CPT1C CRTC1 CSNK1A1 DALRD3 DBNDD1 DCAF15 DIABLO DMPK DOT1L DUS2 E2F4 EHMT2 ENTPD8 EPB42 ERF ETFB FAM120A FMN1 GJC2 GLYCTK GTF2H1 HAUS7 HIPK2 HNRNPK IDE IFT172 INO80C ITFG2 ITGAX KCNH1 KIAA2012 KRT82 LARP7 LAS1L LASP1NB LMTK1 LPAR5 LPIN3 LRP1 MBD6 MCM2 MEIKIN MOB2 MX2 MYO1E NBEAL2 NIFK NOP53 NPAT NPLOC4 NR5A1 NTAQ1 OGFOD2 OPTN PCK2 PCNT PI16 PIGG PLA2G5 PLCD3 PLPP7 POMT2 PRICKLE4 PRUNE1 PSMB11 PTH1R PTP4A1 PTPN3 RAB30 RBM33 RDH5 RFXANK RNF10 RPTOR RTEL1 RUBCN SCARA5 SHMT2 SHROOM2 SLC25A25 SLC49A3 SLC67A1 SNX29 SPTBN5 ST7 STAT6 TBC1D2B TECR TEX35 THRA TIE1 TJAP1 TLCD3B TOMT TRPM1 TSHZ1 TXNRD2 UBE2O VAMP8 VIL1 VPS35L WARS1 ZC3H4 ZNF268 ZNF653 ZNF75A

Column: ACEL-23-e14200-s001.xlsx-Table_S4_HSA_unmethylated_TSS-Unnamed_2
Genes (195): ABCA3 ACACB ACKR3 AHDC1 AIFM3 AKT2 ANPEP APBA2 ASIC3 B3GALT5 B3GNT4 B3GNT7 BAHD1 BAIAP2L2 BICRA BRPF3 C1QTNF12 C20orf204 C2orf42 CALML5 CAPN15 CCDC57 CCDC61 CCDC71 CD93 CDHR2 CDK18 CEP128 CEP131 CEP170B CHAMP1 CHID1 CHRM4 CKMT2 COLEC11 CPB1 CRABP1 CRACR2A CTTN CWC25 CXXC5 CYP1A1 DAGLA DAPK3 DCHS1 DLGAP4 DUSP14 ELK4 EPHX1 ERBIN ETV3 EXTL3 FAM13B FBF1 FBXO39 FGFR1 FLRT1 GLI2 GLIS2 GMEB2 GNAZ GPER1 GPR153 GPRC5B GPRIN2 GSDMA GTF2IRD1 HDHD3 HECW2 HIVEP3 HOXB3 HTR3E HYLS1 ING4 INPP5B IVNS1ABP JRK KDM4B KIF18B KIF1A KLC3 KLHL25 KLK15 KRABD2 LIPE LRFN2 LRFN3 LSM10 LZTS1 MEF2D MICAL3 MIDEAS MRPL24 MYADM MYH11 MYH9 MYO6 MYOZ3 MZF1 NCKAP5L NCMAP NOS1 NOS3 OSBPL3 P2RY6 PAK4 PARS2 PDP2 PER2 PHETA2 PLEKHA6 PLEKHG1 PLEKHG6 PLXNA1 PLXNB2 POMGNT2 PPFIA4 PPP1R3B PRDM10 PRDM16 PRDM2 PRMT2IP PRRC2B PSKH1 RASD2 RGS12 RGS6 RHBDD1 RNF220 RPH3AL RREB1 RTN4R RUSC2 SCAF1 SDR42E2 SEMA4D SFTA2 SIN3A SIPA1L2 SLC25A42 SLC25A53 SLC29A4 SLC45A4 SLX4 SMCO4 SMTN SNN SOAT1 SORBS3 SP7 SPINT2 SSTR2 ST3GAL1 ST3GAL2 STMN2 SYNE2 TANC1 TECPR1 TEX2 TGFBRAP1 THOP1 TIFA TLDC2 TLE6 TLN2 TLR2 TMC5 TMEM171 TMEM63A TPST1 TRPM2 TSHZ2 TTF1 TTPAL UBA1 USH1C USP36 USP49 VPS13D VPS37C WIPF3 ZBED4 ZBTB16 ZBTB33 ZBTB38 ZFHX2 ZHX2 ZNF213 ZNF232 ZNF362 ZNF445 ZNF565 ZNF609 ZNF687 ZNF710

Column: ACEL-23-e14200-s001.xlsx-Table_S4_HSA_unmethylated_TSS-Human; ACEL-23-e14200-s001.xlsx-Table_S4_HSA_unmethylated_TSS-Unnamed_6
Genes (197): ABCA3 ACACB ACKR3 AHDC1 AIFM3 AKT2 ANPEP APBA2 ASIC3 B3GALT5 B3GNT4 B3GNT7 BAHD1 BAIAP2L2 BICRA BRPF3 C1QTNF12 C20orf204 C2orf42 CALML5 CAPN15 CCDC57 CCDC61 CCDC71 CD93 CDHR2 CDK18 CEP128 CEP131 CEP170B CHAMP1 CHID1 CHRM4 CKMT2 COLEC11 CPB1 CRABP1 CRACR2A CTTN CWC25 CXXC5 CYP1A1 DAGLA DAPK3 DCHS1 DLGAP4 DUSP14 EPHX1 ERBIN ETV3 EXTL3 FAM13B FBF1 FBXO39 FGFR1 FLRT1 GLI2 GLIS2 GMEB2 GNAZ GPER1 GPR153 GPRC5B GPRIN2 GSDMA GTF2IRD1 HDHD3 HECW2 HIVEP3 HOXB3 HTR3E HYLS1 ING4 INPP5B IVNS1ABP JRK KDM4B KIF18B KIF1A KLC3 KLHL25 KLK15 KRABD2 LIPE LRFN2 LRFN3 LSM10 LZTS1 MEF2D MICAL3 MIDEAS MRPL24 MYADM MYH11 MYH9 MYO6 MYOZ3 MZF1 NCKAP5L NCMAP NOS1 NOS3 OSBPL3 P2RY6 PAK4 PARS2 PDP2 PER2 PHETA2 PIK3R2 PLEKHA6 PLEKHG1 PLEKHG6 PLXNA1 PLXNB2 POMGNT2 PPFIA4 PPP1R3B PRDM10 PRDM16 PRDM2 PRMT2IP PRRC2B PSKH1 RASD2 RGS12 RGS6 RHBDD1 RNF220 RPH3AL RREB1 RTN4R RUSC2 SCAF1 SDR42E2 SEMA4D SFTA2 SIN3A SIPA1L2 SLC25A42 SLC25A53 SLC29A4 SLC45A3 SLC45A4 SLX4 SMCO4 SMTN SNN SOAT1 SORBS3 SP7 SPATA13 SPINT2 SSTR2 ST3GAL1 ST3GAL2 STMN2 SYNE2 TANC1 TECPR1 TEX2 TGFBRAP1 THOP1 TIFA TLDC2 TLE6 TLN2 TLR2 TMC5 TMEM171 TMEM63A TPST1 TRPM2 TSHZ2 TTF1 TTPAL UBA1 USH1C USP36 USP49 VPS13D VPS37C WIPF3 ZBED4 ZBTB16 ZBTB33 ZBTB38 ZFHX2 ZHX2 ZNF213 ZNF232 ZNF362 ZNF445 ZNF565 ZNF609 ZNF687 ZNF710
